Gene lists read by software from the paper's tables and supplementary files (Rummagene). Names were converted to human gene symbols, whatever the organism studied; row order is not kept.

Genes (6): GPR35 FFAR2 HTR2B CNR1 FMO3 HTR2A
Column: fmicb-13-1031498.nxml--Receptors_and_pathway
Caption: review, we summarize their roles in regulating adipogenesis, lipolysis, adipose tissue thermogenesis, and inflammation (**Table 1**)  Microbial-derived metabolites modulate adipose tissue metabolismGPR43GPR43; G(i/o)βγ/PLC /PK C/MAPKTGR5; cAMP-PKA-CREBGPR35HTR2BHTR3HTR2AFMO3CB1

Paper: PMC9783635
